Gene lists read by software from the paper's tables and supplementary files (Rummagene). Names were converted to human gene symbols, whatever the organism studied; row order is not kept.

Genes (10): ANGPTL3, APOB, APOC3, CETP, HMGCR, LDLR, LPL, NPC1L1, PCSK9, PPARA
Column: mmc1.xlsx-Table_S8-Unnamed_1

Genes (9): ANGPTL3, APOB, APOC3, CETP, HMGCR, LDLR, LPL, PCSK9, PPARA
Column: mmc1.xlsx-Table_S9-Supplementary_Table_S9_Characteristics_of_lipid-lowering_genetics_variants_in_target_genes

Genes (7): APOB, APOC3, CETP, HMGCR, LDLR, LPL, PCSK9
Column: mmc1.xlsx-Table_S10-Unnamed_1; mmc1.xlsx-Table_S11-Unnamed_1

Paper: PMC11750556
